Paper: PMC11075111
Gene lists read by software from the paper's tables and supplementary files (Rummagene). Names were converted to human gene symbols, whatever the organism studied; row order is not kept.

Column: pwad063_suppl_supplementary_tables_s2.xlsx-Sheet1-Table_S2_Differentially_expressed_genes_DEGs_for_each_spot_type
Genes (375): MT-ND1, PLEKHO1, RPL10A, FTL, CAVIN1, PPP1R15A, TAGLN, MFGE8, TGFB1I1, ROMO1, MORF4L1, CNBP, DAPK3, SLIT3, RPS15A, PLAAT3, PEG3, COL1A1, EVL, NR5A1, PTP4A3, LIPA, EIF3G, EIF3K, MAF1, GNS, UCHL1, IFI27L2, ZYX, RPS9, EVA1B, CCDC69, BGN, ITM2B, SERPINE1, TCF21, PFDN5, CSRP1, RPL30, SFRP1, PLA2G1B, RPL11, IGFBP5, PDLIM4, NPAS1, LUC7L3, GLUL, AKR1B1, TRIR, PPDPF, BTBD2, RPL24, TM7SF2, TSC22D3, GREB1, TMEM160, GNB2, CFD, HSP90AA1, RPL37, FBLN1, ADAMTS1, RPL34, RPS15, CHI3L1, PLTP, DPT, RPL9, PRELP, HMGN1, UBB, ITLN1, RPS24, GYG1, CDH3, RPL28, STAR, RPL7A, IL1R1, PKN1, FRZB, MT-CYB, LTBP3, DLK1, HSPD1, SERPINB6, RPL23, MYL9, CRISP3, CKS2, CAVIN3, HSPB6, ALDH1A1, TMSB10, RPL5, VWF, MEDAG, DCN, MMP19, OGN, FXYD1, ADCK5, PADI6, MFAP4, MT-CO3, FDXR, RPS8, RPL7, DHRS3, RPLP2, SERPINA5, GRB14, RPS7, WIF1, RPLP0, HUWE1, RPS6, C1QTNF5, ARGLU1, ACTG2, PDLIM7, IGFBP4, LRP3, DAG1, IGFBP7, ATP5F1A, RPS3A, THBS1, HSP90B1, PCOLCE, HDAC5, MT-ND4L, SERPINA3, MXRA8, FXYD5, MYL12A, MGP, CCN1, RRAS, FKBP8, CNN1, RPSA, DDX17, CALD1, NLRP2, DUSP1, PCCA, SERPINF2, DPY19L1, PAPSS2, HSPB1, RBM3, KISS1, C1QTNF1, PI16, SMTN, MT1X, MT-ND5, MT-CO2, SERPINE2, COL15A1, CCT4, SELENOM, RAMP1, PBXIP1, NLRP7, SERPING1, ACP5, DYNLL1, MT-ND4, MT-ATP8, APOA1, CYBA, CD151, EIF4A2, IDH1, EIF4G2, IGFBP2, THBS2, TUBA1B, SDC4, ADGRE5, DDX24, KPNA7, CHIT1, P2RX1, ACTN1, C3, APOD, SNRNP70, SSBP4, ECM1, LUM, GSN, MMP2, TSPYL2, GTF2I, ITGA11, HADHA, ALDH2, CRHBP, MAPKAPK2, PGM5, CABYR, TGM2, ANAPC11, RPL18, RPL22, SULF2, MYH11, EEF1A1, MAP2K2, COL1A2, LIMS2, CKB, PPIA, ANAPC5, AKAP8L, RBM5, INHA, WFDC2, CD99, OGT, IGFBP1, CORO1B, DDX5, SAT1, ATP1A1, VMP1, ARL2, S100A10, PIEZO1, NREP, ERRFI1, APOE, DKK3, SEMA3B, MTCH1, LSM7, PLD3, KAT2A, INSL3, TINAGL1, C1QC, APCDD1, SSR4, PALM, HNRNPA2B1, GSTM5, RAN, PPIB, MFAP5, AMH, SERPINH1, FMOD, SPON2, CYP17A1, SEC31A, RNH1, SCYL1, IFI27, MT-CO1, KLHDC2, SERPINF1, MT-ND3, C7, VIM, COX7C, MT-ND2, AMT, UBE2D3, DES, TSPO, LMOD1, TNFRSF1A, IGFBP6, RPL3, ATP5PO, TPM2, CRISPLD2, SRSF6, SMS, NR2F2, ACTN4, P4HB, COL6A2, ASAH1, IHH, TIMP1, RPS10, GPNMB, SLC40A1, SCD, REN, EMILIN1, GLRX5, ZNF385A, GINS2, ENG, RPL8, TAGLN2, GPX4, RPS4X, C12orf57, HSPA8, RPS25, CCN2, EMP3, S100A6, EIF4G1, TPT1, NDRG2, RPL4, PODN, RPS11, LTBP4, S100A4, NIBAN2, NDUFA11, CD81, TIPE3, LMNA, PLAC9, PPP1R12B, ZNF503, NDUFA12, POGZ, RPS20, ABHD17A, FSCN1, HMGN3, CST3, MT-ATP6, CTNNB1, NDFIP1, CLEC11A, A2M, MED25, RPS29, SIMC1, GNAS, TSPAN3, MYLK, CLU, PGRMC1, GPS1, IGFBP3, FAU, COL3A1, ANXA1, STC1, THY1, SPARCL1, CACNA1H, RPS23, RPL15, ITGA5, NUPR1, ACTB, IVNS1ABP, GPX1, C1QA, RPL19, CTSD, FBXW5, NME3, STMN1, MATN2, LDHAL6A, PPP1R14A, CD74, VPS51, GAPDH, SOD2, MMP23B

Column: pwad063_suppl_supplementary_tables_s3.xlsx-Aging_Altas-Aging-related_gene_set
Genes (295): FGFR1, MMP10, DBN1, TMEM67, FAS, TNFRSF13C, IGFBP2, BCL2A1, EP300, ABL1, CXCL2, EDARADD, HMGB2, CACNA1A, TICAM1, EPOR, CDKN2B, GTF2H2, GSS, RIPK1, E2F1, ADCY6, PCMT1, EGF, C1QA, SP1, ATP5PO, TRIM25, TP73, TRAF6, MAP3K7, HGF, CCNA2, CNR1, HESX1, EGR1, AR, SESN3, STUB1, CBX7, CREBBP, AKT1, CDC42, ATF4, HTT, CREB1, FLT1, ADCY9, CAT, CCL3, RICTOR, PIDD1, MYD88, DLL3, PPM1D, BRCA2, KCNA3, GCLC, CEBPB, ADIPOR1, PARP1, RET, MT1E, NUDT1, GPX4, BMP2, BRCA1, TRADD, APPL1, NOG, PTEN, CD14, IKBKG, MVK, MAPK14, APEX1, ALDH2, BAX, HSPA9, ADCY2, ITGA2, EEF2, PTGES, RPS6KA5, TIRAP, ADCY4, MSRA, ATF2, MIF, ARID5A, BMAL1, MLH1, CLU, TAB2, SPRTN, COQ7, TNFSF13B, AKT3, MAP3K5, CAMK4, CD40LG, BCL10, TRAF3, GDF11, NFE2L1, MT-CO1, HSPA1B, FEN1, ERCC8, UBB, ATM, EEF1A1, MAX, PSAT1, HSPD1, ERCC1, CCL19, NR3C1, ADH1B, TLR4, TNF, FBP1, APTX, GSTA4, CCL13, TRAF1, PRKCB, ERCC6, AGTR1, MXI1, TCF3, ZMPSTE24, CEBPA, CXCL12, AKT2, HSPA1A, ZAP70, DDIT3, AARS1, CCL21, RIGI, CREB3, CFLAR, ARHGAP1, NFKBIA, H2AX, CTNNB1, ADCY8, ADCY5, SERPINE1, HSPA8, XIAP, TAB1, GCLM, PRKCA, CCL7, TNFSF11, ADIPOQ, CYCS, APP, TRAP1, ADCY3, IL1R1, CDKN2A, BLM, HIC1, XRCC6, EHMT2, ATF6B, CDKN1A, BUB1B, VCAM1, HOXC4, BUB3, FOXM1, GPX1, PLCG1, FOXL2, NFE2L2, BSCL2, AGPAT2, HELLS, AKT1S1, ELN, ESR1, FGF21, MAPT, EMD, FGFR3, EIF4EBP1, IGFBP3, BAK1, CISD2, EGFR, CXCL1, CTF1, HSF1, BCL2, A2M, ENO2, PTK2B, MDM2, TNFSF14, ATR, MMP14, BIRC2, SYK, NFKB2, TNFAIP3, SIRT2, PRDX1, PLAU, ADH5, CREB3L4, BMP6, BMI1, FGF7, CSF2RB, RELB, ERCC2, CD55, CAMKK2, ERCC3, ERBB2, HOXB7, TNFRSF11A, NGFR, ENO1, AIFM1, ADIPOR2, FADS1, BTK, CALR, JUND, CD9, CARD10, ADCY7, CCL1, APOE, CCN2, NGF, NCOR2, HSP90AA1, BIRC3, AXL, CCL26, GSR, BDNF, CHEK2, PPARGC1A, ATG101, TRAF2, ERCC5, ATG13, MMP12, GSTP1, NRG1, TOPORS, WNT2, ADCY1, PAPPA, DLAT, IGFBP1, PDGFB, FGF23, BCL2L1, APOC3, GRN, PRKCQ, ATG5, DCTN1, ALDH9A1, NLRP3, IGF2, CCL4, RACK1, MAP3K14, EIF4E, IL2RB, EFEMP1, LRP2, CDK1, CDK7, CSNK1E, CCL20, AREG, CETP, PDGFRB, PIAS4, PDGFRA, MXD1, GSK3A, IL1B, ERCC4, EPS8

Column: pwad063_suppl_supplementary_tables_s3.xlsx-TGFβ_pathway-TGFβ_pathway_related_gene_set
Genes (85): BMP5, BMPR1B, ID4, TGFBR1, LTBP1, ACVR1, GDF6, IFNG, ACVRL1, FST, THBS1, COMP, AMHR2, RHOA, RPS6KB2, NODAL, RPS6KB1, BMP2, SMAD5, DCN, BMP8A, EP300, E2F5, BMP4, SMAD6, SKP1, BMPR2, TGFB2, THBS2, TFDP1, SMURF1, MYC, SMAD4, TGFB3, RBX1, ROCK2, INHBC, SMAD2, SMAD9, TNF, ACVR2A, ZFYVE16, MAPK1, SP1, ZFYVE9, GDF7, ID2, PPP2CA, SMAD3, PPP2R1B, ID1, ACVR1C, TGFB1, CHRD, INHBA, AMH, SMAD7, PITX2, ID3, RBL2, NOG, BMP8B, LEFTY1, THBS3, BMP6, THBS4, E2F4, BMP7, PPP2CB, CREBBP, CDKN2B, SMAD1, TGFBR2, MAPK3, CUL1, ROCK1, PPP2R1A, INHBE, BMPR1A, RBL1, GDF5, INHBB, SMURF2, LEFTY2, ACVR2B

Column: pwad063_suppl_supplementary_tables_s3.xlsx-Fibrosis-Fibrosis-related_gene_set
Genes (85): CFTR, IL13RA2, DPT, TNC, HP, MFAP4, GDF2, SST, ANXA2, LGALS3BP, CXCL5, COL3A1, AGTR1, CXCL10, TNF, KRT18, EDN1, THBS1, COMP, RGN, MMP10, HGF, IL16, SERPINE1, TGFB1, ICAM1, ANXA1, CRISPLD1, CLU, CXCL8, TIMP1, HAVCR1, TF, SELENBP1, CXCR4, KRT8, HMGB1, S100A9, SERPINF1, LGALS3, AHSG, ACTA2, GC, STAT3, HPX, GLUL, ENO1, TWIST1, SOX9, MMP2, FN1, CXCL13, APOA1, LOX, MMP7, CXCR3, PTX3, MUC1, COL1A1, VIM, CAV1, MMP1, PRDX2, FETUB, HSPA4, LOXL1, SDC1, CCL11, SFTPD, CD14, CCDC88A, A2M, TNFRSF6B, CCL20, CD163, CHI3L1, SFTPA1, CCN2, CRP, POSTN, WFDC2, SPP1, AFP, RBP4, CYGB

Column: pwad063_suppl_supplementary_tables_s3.xlsx-Senescence-Senescence-related_gene_set
Genes (77): CDKN1A, AOPEP, NRG1, TFAP2A, ISG15, HBS1L, EIF2S2, RAC1, CDKN2B, F3, STAT1, CDKN2D, CCND1, SERPINB2, CITED2, IFNG, RHOB, CDKN2A, CRYAB, IGSF3, IGFBP5, ING1, CLTB, FILIP1L, MAP2K3, RGL2, IGFBP6, RBL2, THBS1, NDN, IGFBP4, SERPINE1, MMP1, MDM2, TNFAIP2, GUK1, RRAS, GSN, IFI16, HTATIP2, TSPYL5, IRF5, IGFBP2, ALDH1A3, CREG1, NME2, CD44, FN1, TES, ESM1, PEA15, HPS5, IRF7, CXCL14, IGFBP1, RAB5B, SPARC, CCN2, MAP1LC3B, OPTN, IGFBP7, HSPA2, S100A11, SMURF2, TGFB1I1, CDKN1C, RAB13, CYP1B1, TP53, SMPD1, RAB31, VIM, RABGGTA, COL1A2, TNFAIP3, IGFBP3, SOD1

Column: pwad063_suppl_supplementary_tables_s3.xlsx-UPR-UPR_pathway_-related_gene_sets
Genes (92): EXOSC7, CXXC1, SSR1, EIF2S2, DCSTAMP, KDELR3, ADD1, XBP1, HDGF, DIS3, KLHDC3, WIPI1, MBTPS1, DNAJB9, HSPA5, EIF2AK3, KHSRP, CREBRF, EXOSC3, TATDN2, NFYA, FKBP14, SERP1, PDIA5, DNAJB11, CREB3, CREB3L2, EXTL2, DCP2, SRPRB, ERN1, CEBPG, CXCL8, PREB, EDEM1, TLN1, EXOSC4, PDIA6, EXOSC1, HSP90B1, DNAJC3, HERPUD1, SEC31A, SULT1A3, ASNS, EIF2S3, PPP2R5B, PLA2G4B, SRPRA, ATF4, GOSR2, CTDSP2, GFPT1, HYOU1, EXOSC2, MYDGF, MBTPS2, EIF2S1, EXOSC6, YIF1A, ATP6V0D1, NFYC, CREB3L4, EXTL1, CCL2, ZBTB17, GSK3A, PARN, CUL7, ATF6, CREB3L1, ARFGAP1, LMNA, CREB3L3, WFS1, TSPYL2, DDX11, CALR, DCTN1, NFYB, SYVN1, ATF3, IGFBP1, SHC1, CEBPB, EXOSC5, EXTL3, TPP1, DDIT3, ACADVL, EXOSC9, EXOSC8

Column: pwad063_suppl_supplementary_tables_s3.xlsx-UPR-Unnamed_1
Genes (10): DDIT3, MBTPS2, XBP1, HSPA5, HSP90B1, MBTPS1, CALR, ATF6B, WFS1, ATF6

Column: pwad063_suppl_supplementary_tables_s3.xlsx-UPR-Unnamed_2
Genes (62): EXTL1, COPS5, YIF1A, HSPA5, TPP1, PARP16, CTDSP2, FICD, KDELR3, DNAJB11, CUL7, GOSR2, MYDGF, BAK1, PDIA5, PDIA6, SHC1, LMNA, BFAR, ADD1, ATP6V0D1, DDX11, SYVN1, ZBTB17, SRPRB, HDGF, DAB2IP, SEC31A, WFS1, TLN1, ARFGAP1, XBP1, TATDN2, PLA2G4B, EXTL2, WIPI1, VAPB, PREB, SERP1, CXXC1, DNAJB9, GET3, GFPT1, PPP2R5B, ERN1, ACADVL, DCTN1, GSK3A, SRPRA, BCL2L11, DNAJC3, FKBP14, HYOU1, PTPN1, EDEM1, TMEM33, BAX, EXTL3, AGR2, KLHDC3, TSPYL2, SSR1

Column: pwad063_suppl_supplementary_tables_s3.xlsx-UPR-Unnamed_3
Genes (19): EIF2AK3, PTPN2, AGR2, DDIT3, BOK, HSPA5, PPP1R15A, ASNS, CCL2, ATF3, NCK1, EIF2S1, PTPN1, HERPUD1, PPP1R15B, NFE2L2, ATF4, TMEM33, NCK2

Column: pwad063_suppl_supplementary_tables_s3.xlsx-UPR-Unnamed_4
Genes (102): SLC2A2, SLC5A7, HSP90AB1, SLC5A1, GSTM2, SLC2A12, HMOX1, SLC39A9, TXN, SLC7A11, EPHA3, SQSTM1, HBEGF, HSPA1A, SLC5A2, SLC2A13, PRDX6, SLC39A4, SLC6A13, GGT1, TGFBR2, SLC39A6, NFE2L2, TGFB1, SLC2A4, SLC39A2, EGR1, SLC39A12, SLC2A5, AGER, GSTM5, TGFA, CES5A, TXNRD3, SRXN1, KEAP1, PRDX1, PGD, SLC39A10, SLC5A6, CBR3, GSTA3, SLC5A9, SLC6A8, PTGR1, SLC39A8, MAFG, BLVRB, SLC6A12, ME1, PDGFB, GCLC, GPX3, SLC39A13, TXNRD1, PPARD, SLC2A6, TGFB2, SLC6A6, SLC2A8, FTL, GSTM1, SLC6A16, SLC6A15, SLC39A11, SLC39A7, SOD3, SLC39A1, MAFF, GSTM4, SLC2A10, SLC39A14, RXRA, SLC2A1, SLC6A9, SLC2A9, SLC5A10, HSPA1B, SLC6A7, HGF, SLC5A11, SLC6A4, ABCC2, SLC6A17, DNAJB1, SLC6A19, ADH7, GCLM, SLC39A3, GSR, GPX2, SLC5A5, SLC6A11, SLC6A1, ABCC3, EPHA2, NRG1, NQO1, SLC5A3, SLC5A8, SLC6A2, CBR1

Column: pwad063_suppl_supplementary_tables_s3.xlsx-DNA_repair-DNA_repair-related_gene_set
Genes (582): USP1, TAF10, NPAS2, GTF2H3, PRDM9, MBTD1, NFRKB, BTG2, ALKBH2, FMN2, RAD23B, ERCC6L2, POLL, NONO, AXIN2, RUVBL2, GTF2H2C_2, APTX, XRCC2, MEN1, WDR33, RBBP8, CDC5L, MGME1, TADA2B, SWI5, ARID2, XRCC1, TP53BP1, UBR5, FIGNL1, RAD52, PARPBP, SMC1A, XPC, POLE, ACTB, TREX2, IFFO1, ACTR5, BARD1, FBH1, RPS3, RAD21L1, TONSL, UBE2W, PARP10, TOPBP1, FANCE, BRD7, ASCC1, NUCKS1, PSMD14, SHLD2, KIN, BRCC3, POLD1, KDM4D, KLHL15, UBE2V1, TEX264, MMS22L, RTEL1, RPA2, BCL7B, MUS81, MLH1, SETX, FANCF, UBQLN4, FANCC, POLD3, RFWD3, KAT2B, OTUB1, PRKDC, MLH3, RECQL, SHLD3, TAF6L, UIMC1, GTF2H1, RAD51B, PCLAF, MAGEF1, RECQL4, GTF2H4, CHRNA4, REXO4, INO80, FAAP100, SGF29, PARG, UFL1, DEK, VCPIP1, CRY2, VCP, PARP1, MBD4, INO80D, KAT2A, UBE2A, CHEK2, SMC6, DTL, HSF2BP, MRGBP, RNF169, MORF4L1, BCL7A, ZFYVE26, POLN, RNF138, ENY2, POLH, CHD1L, MMS19, GCNA, DDX11, TADA1, SMCHD1, RAD54L, EYA1, SHLD1, GTF2H2C, YY1, WRN, DMC1, XRCC6, KMT5C, HLTF, POLE2, TAOK3, HMCES, PMS1, INO80B, KDM2A, BRCA2, CENPS, RCHY1, PSME4, HPF1, ESCO2, MCM8, MCRS1, FANCB, SMARCB1, HROB, POLQ, TTF2, GADD45A, DHX9, CIB1, CDC14B, TEX15, TP53, CDK2, CDCA5, SMARCD2, REV3L, MEIOC, CETN1, SMARCA4, TRIM28, FEN1, USP3, DTX3L, LIG4, NHEJ1, TOP3A, SUMO1, POLD2, RAD51AP1, XNDC1N, RUVBL1, DYRK1B, TAF4, SIRT1, FAN1, EPC2, APEX2, FAAP24, POLG, FAM168A, RAD50, GINS2, IER3, WDHD1, USP43, RPA4, SLX4, NIPBL, VPS72, SLX1B, UVRAG, HELQ, MCM5, EXD2, PARK7, H2AX, ALKBH3, DDB2, CGAS, HMGB2, POGZ, CEBPG, ATR, PTTG1, USP28, ERCC5, MRNIP, CNOT12, TWIST1, ARID1A, USP47, TRRAP, DDB1, KAT7, EXO5, POLDIP2, TAF2, PRKCG, RNASEH2B, ZBTB7A, RAD9B, ATM, PPP5C, DCLRE1C, APEX1, UBE2N, POLM, FANCA, PAGR1, ACTL6B, RAD54B, DPF3, SLX1A, SPO11, FZR1, SPRTN, ABRAXAS1, CDC45, NSMCE1, OTUB2, TRAIP, RFC1, ADPRS, SPIDR, EGFR, BABAM1, PRPF19, NEIL1, MPG, RAD9A, TDG, AP5S1, FUS, APLF, NSMCE3, FANCG, NOP53, TAF9, TTC5, REV1, SMARCD1, RAD51C, TERF2IP, NSD2, XAB2, SPATA22, ABL1, SPIRE1, MTA1, PPP4C, POLK, CDKN2D, GTF2H5, SMARCE1, ERCC6, MCMDC2, FTO, ATP23, MCM6, NEIL3, INO80C, SUPT16H, POLA1, SMARCA5, WDR48, PPP4R3B, INO80E, UNG, TERF2, MCM3, INIP, INTS3, KMT5B, ERCC4, ZNF365, SHPRH, TADA3, RAD23A, EID3, HUS1, ALKBH1, TAF5, TAOK1, GINS4, EYA3, KDM1A, ZGRF1, MCM2, RECQL5, SMG1, PML, CHAF1A, USP51, TRIP13, RNASEH2A, BOD1L1, MGMT, DCLRE1B, TMEM161A, BABAM2, PMS2, NABP1, TEX12, ACTR2, TNP1, CHEK1, RNF111, MPND, PRIMPOL, CDK9, GGN, EPC1, RFC2, CENPX, USP7, MAD2L2, FBXW7, RIF1, NYNRIN, BRCA1, ENDOV, RFC3, OGG1, CLSPN, TFIP11, HDAC10, RRM2B, EYA4, RAD18, SMARCC1, POT1, PRMT6, MSH4, ATXN3, MSH3, RNASEH2C, RAD21, PWWP3A, POLB, BRIP1, PARP9, AUNIP, CHAF1B, UPF1, KAT5, PAXX, NBN, DPF1, C14orf39, USP22, SYCP1, LIG1, KIF22, ARID1B, TREX1, ATXN7L3, COMMD1, UCHL5, PARP4, ZBTB1, SIRT7, HMGN1, UBE2T, TIGAR, MCM7, TICRR, CETN2, RAD51D, ACTL6A, RMI1, BRD8, USP45, MCM4, H2AC25, UBE2NL, SUPT7L, MCM9, MEIOB, AP5Z1, RRM1, RMI2, ZSWIM7, SPIRE2, FANCL, FANCM, EME1, ATRIP, WRNIP1, PAXIP1, SF3B5, PCNA, ETAA1, ING3, TAF12, ZCWPW1, TDP1, MSH6, ERCC8, ATXN7, TP73, ATRX, MSH2, ASCC3, XRCC5, ZMYND8, FANCI, TIMELESS, CUL4B, OOEP, GEN1, NSMCE2, CDK7, WAS, BCL7C, DNA2, NPM1, EMSY, HUS1B, CHD4, EEPD1, RAD17, SLF1, SLC30A9, SETD2, SMARCAD1, SF3B3, XPA, WRAP53, SIRT6, MARF1, CINP, SMC3, FAM111A, FOXM1, PIF1, TAF5L, SSRP1, DCLRE1A, HSF1, PPP4R2, POLI, ASCC2, MC1R, PHF10, SUPT20H, RBX1, CDC7, PARP3, CYREN, PDS5A, TRIP12, USP10, FH, UHRF1, SMARCD3, POLR2I, JMY, REC8, ACTR8, UBE2V2, YEATS4, RPA3, CUL4A, SMARCAL1, NUDT1, BRME1, TDP2, SETMAR, PBRM1, LIG3, SMC5, HDGFL2, MNAT1, SFPQ, RAD1, SMUG1, TAF7, HUWE1, NUDT16L1, RAD51, UBE2B, ZMPSTE24, PIAS4, RPA1, MDC1, DMAP1, MSH5, MEAF6, FAAP20, HMGB1, DDX1, UVSSA, FMR1, FANCD2, RNF113A, KHDC3L, SLF2, STUB1, HELB, GTF2H2, BLM, MORF4L2, TFPT, HINFP, EME2, PDS5B, ERCC2, DOT1L, RNF8, DPF2, CCDC117, TAF6, FBXO6, FGF10, STN1, HMGA2, ANKLE1, SUPT3H, PNKP, CSNK1E, UBE2D3, XRCC4, PARP2, BCCIP, RFC5, RHNO1, DNTT, ERCC3, RADX, CEP164, TENT4A, EP400, NTHL1, HERC2, MUTYH, XRCC3, EXO1, NABP2, SAMHD1, RNF168, NEIL2, ZRANB3, MRE11, BACH1, NSMCE4A, SMARCC2, POLD4, CDK1, EYA2, SWSAP1, ERCC1, ASF1A, SFR1, PALB2, KASH5, RFC4, SMARCA2

Column: pwad063_suppl_supplementary_tables_s3.xlsx-ROS-ROS-related_gene_set
Genes (36): GLRX, TXN2, CP, GPX2, GPX4, GPX3, PRDX4, FTL, FTH1, TXN, PRDX2, CYP1B1, HMOX1, MT2A, TXNRD2, GPX5, GLRX2, SOD3, GPX1, HP, PRDX3, CAT, MT1X, SCAF4, TXNRD1, XDH, GCLM, HPX, SOD2, PRDX1, SDC4, HMOX2, GSR, SOD1, PRDX6, TXNIP

Column: pwad063_suppl_supplementary_tables_s3.xlsx-Apoptosis-Apoptosis-related_gene_set
Genes (87): BCL2L1, BID, TP53, IKBKB, IKBKG, IRAK3, PRKAR1B, CHP2, RIPK1, CAPN1, TNF, PPP3CB, PPP3R1, ENDOG, MAP3K14, PRKACB, PRKACA, PPP3CC, CSF2RB, BCL2, TRADD, FADD, MYD88, BAD, NFKB1, CASP3, PIK3R5, DFFB, PRKX, BAX, AKT1, BIRC2, IL3, PPP3CA, APAF1, CFLAR, BIRC3, PIK3CD, RELA, PIK3CB, CASP10, FASLG, PRKAR2A, CHP1, PRKACG, IL1B, CYCS, XIAP, TNFRSF10B, PIK3R1, IL3RA, IRAK1, CASP6, AKT2, TNFRSF10A, TNFRSF1A, FAS, PRKAR2B, PPP3R2, CASP7, PRKAR1A, CASP9, PIK3CG, NTRK1, EXOG, NFKBIA, IL1R1, ATM, IRAK4, IRAK2, CHUK, TRAF2, IL1RAP, TNFRSF10C, TNFRSF10D, CASP8, TNFSF10, AKT3, CAPN2, PIK3R2, IL1A, PIK3CA, PIK3R3, AIFM1, NGF, ENDOD1, DFFA

Column: pwad063_suppl_supplementary_tables_s3.xlsx-SASP-SASP-related_gene_set
Genes (85): TIMP2, CSF3, MMP9, IGF2R, CXCL5, BMP2, CD55, GEM, ITPKA, MMP7, VEGFC, NGF, WNT2, IGFBP1, CSF2RB, CXCL3, INHA, MMP3, TNFRSF1B, PTGES, MMP1, ETS2, IQGAP1, PECAM1, MMP12, IL1B, CXCL6, TGFB1, TNFRSF10C, HGF, CCL20, EGFR, SERPINE1, TIMP1, IL13, CCL2, SERPINB2, RPS6KA5, VEGFA, GDF15, IL15, MMP10, MIF, FGF7, INHBA, AREG, CCL1, TNFRSF1A, IGFBP6, GMFG, PLAUR, IL1A, CSF1, CXCL2, CCL3, TNFRSF11B, CXCL11, CD9, IGF1, CCL13, IL7, JUN, IL6ST, MMP2, ANG, ICAM3, CXCL1, BMP6, FGF2, CXCL12, MMP14, CXCL8, AXL, PIGF, CCL25, CCL26, CSF2, EREG, ICAM1, IL6, CCL7, MMP13, FAS, ITGA2, IGFBP2

Column: pwad063_suppl_supplementary_tables_s3.xlsx-Autophagy-Autophagy-related_gene_set
Genes (146): TRIM6, PRKN, TRIM38, RUFY4, PINK1, SCOC, TLR9, FLCN, RFPL2, BCL2L11, STING1, TRIM5, PLEKHF1, MTDH, TRIM68, NOD2, RIPK2, IRGM, AMBRA1, UFL1, ELAPOR1, ROCK1, TSC2, ATG13, PIK3CB, LACRT, RNF31, IFNG, PIP4K2B, WDR24, CALCOCO2, PRKAA2, TPCN1, HSPB8, PLK3, PLK2, LARP1, SESN1, BAG3, FYCO1, HMOX1, TICAM1, EPM2A, HMGB1, PAFAH1B2, SNX7, IL4, PIK3C2A, SPTLC2, GPSM1, RAB3GAP2, TOM1, DCN, HTT, NPRL3, ADRB2, OPTN, ENDOG, TRIM8, TFEB, TBK1, SMCR8, ATG2A, SIRT1, GSK3A, CDK16, SPTLC1, CAMKK2, ATF6, TRIM32, TRIM58, WIPI1, PIP4K2A, GNAI3, CCNY, TRIM21, ZC3H12A, SLC25A5, KDR, LRSAM1, PIM2, FOXO3, MEFV, LRRK2, DAPK1, WAC, ULK1, RFPL1, SESN2, PRKAA1, C9orf72, RFPL4AL1, BAD, NOD1, IFNB1, GSK3B, HIF1A, MAPK3, SNX18, BNIP3, TRIM22, SVIP, MAP3K7, SESN3, SUPT5H, PARK7, RFPL4A, SNX30, VPS13D, PIP4K2C, TP53INP1, VDAC1, STK11, MOAP1, BECN1, SH3GLB1, DHRSX, TSC1, TRIM65, WDR45, SLC25A4, ATG101, SNX4, CERS1, KAT5, DEPDC5, SH3BP4, TRIM13, RFPL3, RB1CC1, RALB, RAB3GAP1, MID2, TMEM59, FOXO1, FBXO7, UVRAG, PRKD1, ULK2, TRIM34, NPRL2, IKBKG, RNF152, BNIP3L, ORMDL3, ATG16L1

Column: pwad063_suppl_supplementary_tables_s3.xlsx-Lipid_biosynthesis-Lipid_biosynthesis_related_genes
Genes (716): LHCGR, ALDH3B2, ATG14, MTMR4, SCAP, LIAS, PIK3R4, AACS, DHCR7, SYNJ2, CRABP2, IGFBP7, DCAF5, IPMK, MED1, ADM, PAM, LHB, PROX1, ACSL3, B4GALT4, MGLL, ALDH1A2, CREBL2, PCYT1A, SC5D, SOCS1, CYP11B2, INPP5J, CYB5R2, CYP2D6, TECRL, PIGN, MTOR, ST3GAL5, ERLIN1, SLC44A2, GPAT3, AKR1B1, GGTLC3, CEPT1, AGPAT4, CNEP1R1, GPLD1, DHCR24, MVD, PLPP6, SGPL1, UVRAG, SOCS3, SIRT1, PDK4, ST3GAL3, SPNS2, ELOVL7, SERAC1, HACD3, CHKA, BRCA1, PECR, GPAT4, ACACB, NPC1L1, PITPNM3, SMPD2, PIGA, SDR42E1, SMPD4, GFI1, INPP5F, IGF1R, AJUBA, PLPP1, HMGCL, ARV1, NR3C1, CYP1A2, IDH1, RDH8, ERLIN2, AKR1C4, PPT2, ADGRF5, AGPAT3, CERS3, PTPMT1, SCARB1, SAMD8, DHH, GAL3ST3, ORMDL1, MBTPS2, CYP51A1, APOA1, RAB38, DGAT1, CYP3A7, FUT6, TAFAZZIN, PCK1, GGT6, PDSS1, PNPLA2, HSD17B8, CYP3A4, AWAT1, PEDS1, PIGK, LPCAT3, MLXIPL, LCAT, ACSM1, HSD17B1, SLC44A5, DKK3, P2RX1, PTGS1, CYP1A1, IDI2, INPP5D, ABCD1, DDX20, GGTLC2, EFR3B, ZBTB20, ACSL5, LPIN1, SQLE, PIGB, PGAP4, APOA2, SIRT4, PRKAG3, SLC30A5, DHRS11, DEGS2, FGF2, MECR, PLPP2, DGAT2, PI4K2B, B4GALT6, LEP, DGKQ, AVP, LTC4S, DAB2, MALRD1, BMP5, DGKH, PLA2G15, ABHD6, MBTPS1, SPHK2, AGPS, SIRT3, AMACR, ORMDL2, FAR2, TPTE2, PLA2G3, B3GNT5, HTR2B, POR, HSD3B2, DPM2, ACAT1, MIF, ABCA8, PEMT, HMGCLL1, PPARA, IMPA1, PIGP, ACBD3, ACP6, SCCPDH, RDH10, SGMS1, P2RX7, ST8SIA3, PLCG2, VAPA, PLA2G4F, PLA2G4A, BMX, ST3GAL2, CTDNEP1, PLD2, ELOVL1, ACOT8, CYP27B1, MID1IP1, PRXL2B, SMPD1, IL1B, B4GALT3, NR1D1, UGT8, KAT5, PNPLA8, MLYCD, EDN1, PIK3C2B, PGAP2, DEGS1, ATP1A1, CCN1, CYP7B1, PCK2, SOD1, CD74, PIGC, SACM1L, B4GALNT1, SLA2, MBOAT2, FASN, ACER3, CYP2C8, TTC7A, MTMR14, SYNJ1, STARD3, TRIB3, PTGES, PTGES3, SOCS4, ALOXE3, MBOAT1, HSD3B7, GK, RPE65, DGAT2L6, ASAH1, IP6K2, TLCD3B, PNPLA3, CDIPT, NR1H2, ABCD2, PIGF, BECN1, XBP1, NR1H3, PRKAA1, DHDDS, CRLS1, ITPKA, FABP5, BCO1, SCD, CYP8B1, HSD17B10, COQ2, ATM, SOCS5, PRKAB1, PIP4K2B, CYP2E1, GSTM2, DPM1, AWAT2, OSBP, ACSBG1, PIK3CG, PRMT3, SOCS7, FADS2, PCYT2, PRKD3, SPTLC3, PIGU, OXSM, AVIL, PRLR, CYB5R3, ALOX12, FITM2, PLCE1, GGT1, SIK1, GGTA1, AGPAT2, LARGE1, HPGDS, ALOX5, CHP1, TAMM41, OSBPL1A, TECR, APOC1, ANG, NR1H4, FAXDC2, AGK, ALOX12B, CBR1, MOGAT1, CLN8, NFKB1, FABP3, PIK3R1, ST6GALNAC4, PIP5K1C, TMEM38B, INPP1, CYP2R1, ORMDL3, INPP5K, HTR2A, G6PD, PI4KA, SOCS2, SORBS1, OSBPL9, ST8SIA5, SLC27A2, PIK3R3, CRPPA, CYP19A1, EDN2, PLSCR3, AKR1B15, HACD2, IL1A, CES1, HACD1, SCD5, PDE8B, AKR1D1, PIK3C2G, ASXL3, CYP27A1, SPHK1, SGPP1, FDXR, SEC14L2, HDHD5, CDK4, ACSF3, HMGCR, LBR, BPNT2, PTDSS2, CLN3, PI4K2A, TM7SF2, INPP4B, SLC27A1, AKT1, H6PD, LSS, PLPP3, GBGT1, MTM1, HSD17B13, ELOVL4, APOE, A3GALT2, UGCG, ISYNA1, ALOX15, LPIN2, INPP4A, PIBF1, LIPC, ABHD4, GAL3ST2, SH3YL1, LDLR, CDS2, SDR42E2, CYP11B1, CREB1, PTGDS, C20orf173, MTMR6, GGT5, HSD17B7, ALDH3B1, PTGS2, SREBF1, PIP4K2C, PIK3C3, CACNA1H, ETNK1, TNF, MOGAT3, PPM1L, HACD4, ACSL4, SLC25A1, ABHD1, PRKCD, ITPKB, MTMR7, ANXA1, PITPNM1, PLA2G1B, FSHB, ACSM2A, MPPE1, APOC2, DHRS9, PRKD2, DGKB, PLP1, PTGES2, FGFR4, SNAI2, MFSD2A, CCDC3, IMPA2, IP6K1, ACSM2B, CYP46A1, MOGAT2, PRKD1, AVPR1A, PTDSS1, QKI, FDX1, LPCAT1, BMP2, DGKZ, PIGH, SPTLC2, AGPAT5, CYP17A1, PIGL, MTMR2, PISD, CHPT1, BAAT, CHKB, PI4KB, SOCS6, PNPLA1, GCDH, PRKAA2, HSD17B3, FDFT1, ELOVL2, ELOVL5, SPTSSB, HSD17B6, ERG28, ACADVL, MCAT, ABCG1, PEX7, SELENOI, ABCB11, EIF6, ACSBG2, FADS6, FUT9, HYCC1, PIK3C2A, LPCAT4, SERINC4, ELOVL3, ACSM5, PLA2G4C, PMVK, MVK, AQP8, LIPI, PRKAG1, CYB5R1, ELOVL6, MSMO1, ST6GALNAC5, B3GALT4, TREX1, SRD5A1, SLC27A5, TBXAS1, IFNG, RPTOR, GBA1, PIGQ, ST6GALNAC3, PLA2G6, CYP11A1, PIGO, FADS1, SCP2, SLC45A3, NR5A1, ST8SIA4, HSD3B1, PPARD, PLD1, ENPP7, CHAT, APOA4, ALOX15B, CLCN2, GAL3ST1, GNPAT, LPGAT1, PIP4K2A, TSPO, CERKL, SGPP2, ACER2, AKR1C3, AGPAT1, ALDH8A1, HINT2, WDTC1, PTGIS, PDGFB, FA2H, HTR2C, ST8SIA6, DECR2, OSBPL3, GPAA1, CDS1, ACSL6, DGKA, CYP4F22, SERINC5, PIK3R6, HMGCS2, TMEM150A, CYP21A2, SPTSSA, KLHL25, INS, PBX1, ABHD2, PIGS, THRSP, CERS6, SRD5A2, PIK3R2, SLC44A4, RBP1, PRPF19, WNT4, EGR1, CSNK1G2, APOB, CERS5, SNAI1, PLSCR1, CERS2, FAR1, DKKL1, CYP39A1, A4GALT, PCYT1B, ACACA, OSBPL2, DOLK, PIKFYVE, PIP5K1A, INPPL1, FADS3, PDGFA, GGPS1, PGAP3, PLIN5, DPM3, ACSS1, TTC7B, GIP, LIPH, ACSM4, ACSL1, ABCA3, ST3GAL1, GPER1, ACER1, HSD17B2, ACAA2, PIGT, ALDH1A3, ASAH2, ST8SIA1, FDPS, PRKAB2, GSTP1, GSTM4, ST6GALNAC6, INSIG2, DGKD, MBOAT7, KDSR, LPIN3, ACLY, CYP2C9, INPP5E, PGS1, STARD4, EBP, ABCA2, HYCC2, ACSM6, SLC44A3, OLAH, PPT1, SMG1, CERS1, PIGG, PIGZ, SPTLC1, PIGY, SERINC1, B4GALT5, HMGCS1, SGMS2, GPAM, CH25H, ABCD3, FITM1, ACOT4, LPL, APOA5, SERPINA12, CGA, ABHD3, NSDHL, HSD17B11, BPNT1, CEACAM1, CYP7A1, C3, BMP6, OCRL, PLA2G2C, IDI1, FGF19, ST8SIA2, ABCG4, PLA2G10, B3GALT1, ACSS2, LPCAT2, DGKG, INSIG1, GPX4, PIGX, NUS1, THNSL2, PIK3CD, STAR, CRH, NDUFAB1, PDSS2, GGTLC1, PIGM, GSTM1, CAPN2, FIG4, SRD5A3, ACADL, AGMO, FBXW7, ABHD5, NR0B1, ARMC5, PRKAG2, OSBPL6, PIK3CB, CWH43, PTEN, CISH, PIP5K1B, VAC14, GAL3ST4, ST3GAL4, APOC3, DHRS7B, ST3GAL6, OSBPL7, MTMR1, DOLPP1, P3R3URF, CFTR, GPAT2, ITPKC, HSD17B12, HEXB, MLST8, PIGW, PIGV, LCLAT1, ACSM3, MTMR3, FGF1, GGT7, PGAP1, CERS4, DGKE, SF1, IP6K3, REST, CBR4, HTD2, B3GALT2, EFR3A, PIK3CA, DAGLB, PITPNM2, ACSS3, PLAAT3, ACOT7, ETNK2, TM9SF2, RGN, SLC44A1
